Source: Rummagene, which extracts columns of genes from supplementary tables. Genes are given as human symbols even where the study used another organism, and not in the table's order.

Genes (48): IL33R S1PR5 BIRC3 GZMB TNFRSF1B PRF1 TNFSF10 CCR7 IL32 LAG3 HAVCR2 CCL5 TNFSF14 IL13 IKZF3 CCL4 TNFAIP3 IL17RB ICOS RUNX3 SOX4 KLRD1 RUNX2 SELL MAF FXYD5 TNFSF11 NR4A2 PLEK PHTF2 IL7R IL23R DUSP6 CX3CR1 TNFRSF18 CCL3 TCF7 IL2RB TYROBP NFKBIZ TBX21 TIGIT AREG TNFRSF4 ITGAX IL1R1 KLRC1 IFNG
Column: HEP-76-1013-s001.docx-4-Table_S5_Common_signature_genes_of_the_identified_ILC_subsets
Caption: For further details regarding the materials and methods, please refer to the **Supporting Information**  Supplementary Material  Click here for additional data file

Genes (28): ID2 IL32 TBX21 ICOS LEF1 EOMES GNLY TCF7 LAG3 RORC GATA3 TNFRSF14 PRF1 IL13 ZEB2 TNFRSF18 NKG7 SELL CCR7 IFNG TIGIT PDCD1 TNFRSF9 IL2 HAVCR2 GZMA PHLDA1 TNFRSF4
Column: HEP-76-1013-s001.docx-6-Table_S7_Common_signature_genes_of_seven_ILC_clusters
Caption: For further details regarding the materials and methods, please refer to the **Supporting Information**  Supplementary Material  Click here for additional data file

Genes (30): TNFAIP3 RORC LTB CCL4 TOX2 KIT NFKBIA TTN BIRC3 TYROBP IL10RA HPGDS LITAF ICOS RGS1 SPON2 PCDH9 CCL5 NFKBIZ PRF1 KLRD1 CD2 GATA3 IKZF3 FGFBP2 SCN1B FCGR3A CST7 IL17RB GZMB
Column: HEP-76-1013-s001.docx-7-Table_S8_Co-expression_signature_genes_of_the_identified_ILC_subsets
Caption: For further details regarding the materials and methods, please refer to the **Supporting Information**  Supplementary Material  Click here for additional data file

Paper: PMC9790738
